Gene lists read by software from the paper's tables and supplementary files (Rummagene). Names were converted to human gene symbols, whatever the organism studied; row order is not kept.

Genes (1470): A1CF, AADAT, AAK1, AARS1, AASDHPPT, ABCA1, ABCA9, ABCC9, ABCG1, ACADM, ACAN, ACAT1, ACCS, ACE2, ACSL5, ACTC1, ACTMAP, ACTR3, ACVR2A, ADAM29, ADAM32, ADAMTS8, ADAT1, ADGRD1, ADGRE1, ADGRG1, ADGRL4, ADHFE1, ADK, ADSL, AFF1, AFG2A, AFMID, AGTR1, AGTRAP, AHNAK, AHR, AHRR, AIG1, AKAP7, AKIRIN2, AKR1B1, AKR1B10, ALKBH1, ALKBH5, ALOX5AP, AMDHD1, AMFR, AMN1, AMY1A, AMY1B, AMY1C, ANGPTL5, ANK1, ANK2, ANK3, ANKIB1, ANKRD22, ANKRD27, ANKRD62, ANO10, AP1S2, AP2M1, AP4B1, AP5B1, APLP2, APOA1, APOBR, APOC2, AQP1, ARAP1, ARFGAP2, ARGLU1, ARHGDIB, ARHGEF3, ARHGEF38, ARMCX4, ARMCX5, ARNT2, ARV1, ARX, ASB3, ASB4, ASH1L, ASNS, ASPH, ASTE1, ATG4A, ATL2, ATN1, ATP10B, ATP11C, ATP1B3, ATP6V0A2, ATP7A, ATP7B, ATPAF1, ATPSCKMT, AZGP1, AZIN1, B4GALT3, BAGE, BAIAP2, BANF2, BANK1, BAZ2B, BBOX1, BBX, BCAS3, BCL2, BCL7B, BCOR, BET1, BLOC1S5, BMPR1A, BNIP1, BNIP5, BNIPL, BOD1L1, BORCS5, BPGM, BPIFA3, BRD10, BRDT, BRINP3, BRME1, BTAF1, BTBD3, BTBD9, BTG3, BTN1A1, BTN2A1, C12orf57, C14orf132, C14orf39, C17orf75, C1QTNF9, C1orf141, C1orf21, C1orf74, C22orf39, C2orf69, C5, C5orf52, C8A, C8B, C8orf33, C8orf44-SGK3, C9orf72, CA12, CAAP1, CABYR, CACYBP, CALR, CAMK2D, CAMKK1, CARD18, CASP10, CASP3, CASR, CAV2, CBLB, CBX1, CCDC102B, CCDC122, CCDC125, CCDC138, CCDC17, CCDC62, CCDC83, CCDC85A, CCDC89, CCNB1IP1, CCNF, CCNG1, CCNI, CCR4, CCSER1, CCT5, CCT6B, CCT8L2, CD164, CD209, CD36, CD58, CD63, CD7, CDC42, CDC42SE2, CDCA4, CDCA5, CDCA7L, CDCA8, CDH18, CDH20, CDIN1, CDK7, CDKL1, CDO1, CDYL, CENPC, CENPE, CENPN, CEP128, CEP135, CEP15, CEP164, CEP19, CEP70, CES4A, CFAP20DC, CFAP44, CFAP61, CFL2, CHADL, CHCHD2, CHD9, CHEK2, CHFR, CHODL, CHP2, CHPF, CHRDL1, CHRDL2, CHRM3, CHRND, CIAO3, CIAPIN1, CIDEC, CIRBP, CISD1, CKAP5, CKB, CKM, CLDN10, CLEC14A, CLEC5A, CLK3, CLMN, CLN3, CLPB, CLPP, CLPX, CLRN1, CLVS2, CLXN, CLYBL, CMC4, CMTM7, CMYA5, CNGA4, CNN1, CNNM4, CNOT4, CNOT7, CNPY2, CNTD1, CNTROB, COA3, COL22A1, COL6A3, COPG1, COPS8, CORIN, CPSF3, CPSF7, CPXCR1, CR2, CRAMP1, CREBZF, CRISPLD2, CRMP1, CROCC, CROT, CRYGB, CRYGN, CSH2, CSPG5, CSRNP2, CSTL1, CT45A1, CT45A2, CT45A3, CT45A5, CT45A6, CTAG1A, CTAG1B, CTAG2, CTNNB1, CTSC, CUL2, CUL3, CUL4B, CWC27, CXCL17, CXCR4, CYB5D2, CYBC1, CYLC1, CYP2B6, CYP4A22, CYP4V2, CYRIB, DAB1, DAPK2, DBF4, DCAF8L1, DCBLD1, DCC, DCLK1, DCTN2, DDI2, DDO, DDX31, DDX3Y, DDX52, DECR1, DEDD2, DEFB107A, DEFB107B, DEFB118, DENND2B, DENND2C, DENR, DEUP1, DGKB, DGKG, DHRS3, DHX36, DHX8, DIMT1, DIP2C, DISC1, DKC1, DLG5, DMD, DNAH12, DNAH9, DNAI4, DNAJC24, DNER, DNM3, DOK6, DPP6, DPY19L4, DPY30, DRC5, DRICH1, DSC2, DSG4, DSN1, DTWD1, DUS2, DUS4L, DUSP26, DYDC1, DYNC1LI2, DYNLT5, DYRK1A, DYRK2, DYSF, DZIP1L, EAPP, EBF1, ECI1, EDC3, EEF1AKMT2, EFCAB14, EFEMP1, EIF1, EIF4A2, EIF4G2, ELL3, ELMOD3, ELOVL5, ELP5, EME1, EML4, EMSY, ENSA, ENTPD5, EPG5, EPM2A, ERBIN, ERCC6, ERICH2, ERICH3, ERMN, ERVFRD-1, ESCO1, ETV6, EVI2A, EWSR1, EXOSC1, EZH2, F13A1, F2RL2, FABP9, FAM110B, FAM120AOS, FAM124A, FAM151B, FAM162A, FAM162B, FAM167A, FAM181A, FAM186B, FAM227B, FAM76B, FARS2, FBLN1, FBLN7, FBP1, FBXL17, FBXO30, FBXO9, FCRL2, FGF12, FGF16, FGFBP1, FGFBP2, FGFR2, FHL5, FIRRM, FLAD1, FLCN, FLT1, FLT3, FMO3, FMR1, FNBP1, FNDC7, FOCAD, FOS, FOXO6, FPGT, FRMD3, FRMD4A, FRRS1, FRYL, FRZB, FSTL1, FSTL5, FUNDC2, FUT8, FUT9, FXN, FYB1, FYTTD1, GABARAP, GABRA3, GAP43, GAPT, GBP5, GCDH, GDE1, GDF10, GDPD1, GDPD2, GFM2, GFOD1, GFPT1, GFRA1, GGT7, GINM1, GIT2, GLB1L, GLDN, GLIS3, GLT8D1, GMNC, GMPS, GNAI2, GNAS, GNG2, GOLGA2, GON4L, GOT2, GPC5, GPD1L, GPM6A, GPR143, GPR37, GPR85, GPRASP1, GPRASP3, GPRC6A, GRB10, GRB7, GREB1L, GRIA2, GRK3, GRSF1, GSG1, GSN, GTF2E2, GTF2I, GTPBP10, GUCA1C, GUF1, GULP1, GYPE, H2AZ2, H2BC17, H3-3B, H3C11, H4C13, H4C16, H4C9, HACD1, HACL2, HAPSTR1, HARS2, HAVCR2, HBE1, HCRTR1, HDAC4, HDLBP, HDX, HEPACAM, HES5, HFM1, HHIPL2, HLA-DOB, HM13, HMGB2, HMGN3, HMGXB4, HOXA9, HOXB2, HOXB9, HOXD10, HP1BP3, HPRT1, HSF2, HSF2BP, HSPA13, HSPA2, HSPB7, HTR7, HYCC2, HYKK, IDE, IFNK, IFT57, IFT81, IGF1R, IGIP, IHO1, IL11RA, IL17F, IL17RE, IL18, IL18RAP, IL36B, IL36G, IL5RA, ILK, ILKAP, INPP5J, INTS12, IP6K2, IPO7, IPO9, IQCH, IRAG1, IRAG2, IRF5, IRF6, IRF9, ISCA2, IST1, ISYNA1, ITFG1, ITGA4, ITGA8, ITGB1BP2, ITGB2, ITGBL1, ITPKC, ITSN1, JADE2, JADE3, JAM2, JAM3, JHY, JOSD2, JUN, KANK1, KANK2, KANSL1L, KAT6A, KBTBD2, KBTBD8, KCNIP2, KCNIP4, KCNJ1, KCNK1, KCNS2, KCNV1, KDM6A, KDM7A, KIAA0319, KIAA0586, KIAA2013, KICS2, KIF13A, KIF18A, KIF24, KIF2A, KIF3B, KIF5B, KIFBP, KLC2, KLF12, KLHL11, KLHL2, KLHL23, KLHL27, KLHL34, KLHL36, KLHL4, KLHL5, KMO, KNOP1, KNSTRN, KPNA4, KRABD1, KREMEN1, KRT20, KRT32, KRT76, KRTAP10-6, KRTAP13-3, KRTAP21-2, KRTAP26-1, KRTAP27-1, KRTAP4-3, KRTAP5-4, KTN1, LAMB1, LAMB4, LAPTM4B, LARP1B, LARS1, LAYN, LDB2, LDB3, LDHAL6A, LDHB, LEFTY2, LEMD1, LEPROTL1, LGALS8, LIG4, LILRA4, LIMA1, LIMS1, LMBRD2, LMCD1, LMNTD1, LNPK, LPAR4, LPAR5, LPIN2, LRCH2, LRFN5, LRP12, LRP2, LRRC57, LRRN3, LRTOMT, LSG1, LSM1, LSM3, LTA, LTBP1, LUC7L3, LYPD2, LYPD3, LYPD8, LYPLA1, LYPLAL1, LYRM4, LYSMD3, LYZL6, LZTFL1, MACC1, MAD2L1, MAEA, MAEL, MAGEF1, MALRD1, MALT1, MAN1A2, MANBA, MAP1LC3C, MAP3K7, MAP3K9, MAPK4, MAPKAPK5, MAPRE2, MAPRE3, MASP1, MATN2, MB, MBNL2, MCHR2, MCM3AP, MDC1, MECP2, MED12L, MED4, MEFV, MEIOC, MEPE, METTL15, METTL17, MEX3A, MFF, MICAL2, MIEF1, MIER1, MIMS1, MLLT10, MLLT3, MLN, MMEL1, MMP10, MMP28, MMP8, MMUT, MNT, MOB1B, MOCS1, MOGS, MORC4, MORF4L1, MORN4, MPHOSPH9, MPI, MR1, MROH2A, MRPL42, MRPL48, MRPL50, MRPL9, MRPS18B, MS4A2, MSANTD4, MSH2, MSH6, MSL3, MSS51, MTCP1, MTIF2, MTMR4, MUSK, MYCBP, MYCL, MYD88, MYH7, MYO10, MYO15A, MYO18B, MYO3B, MYOF, MYOZ1, NAA16, NAA25, NADK2, NANOGNB, NAP1L1, NAPB, NAPG, NAT10, NBEA, NBPF10, NBPF15, NCAN, NCBP2, NCMAP, NCR2, NDFIP1, NDNF, NDP, NDRG2, NDRG4, NDUFA10, NDUFB5, NECTIN3, NEIL3, NEU1, NGRN, NHERF4, NHLRC2, NHP2, NIPAL2, NIPAL3, NKRF, NKTR, NKX2-8, NME7, NMNAT3, NOTCH1, NOX5, NPEPPS, NPHP4, NPIPB11, NPM1, NPPA, NQO2, NR1H2, NR5A2, NRK, NSMCE2, NSUN4, NT5C3A, NT5DC1, NTNG2, NTRK2, NUBP2, NUDT14, NUDT17, NUDT21, NUDT3, NUF2, NUMBL, NUP133, NUP35, NXPH3, NXT1, OCRL, ODAM, OGA, OGDHL, OLFM3, OLR1, OPHN1, OPRM1, OR1L8, OR6C74, OR8D2, OR8J3, OSBP, OSBPL2, OSCAR, OSGEPL1, OSMR, OSR2, OSTN, OTOR, OXSM, P2RX5, P2RY13, P2RY2, P3H4, PAG1, PAK3, PALM2AKAP2, PAN3, PARK7, PARP15, PASD1, PBXIP1, PCDH10, PCDH11X, PCDH15, PCDH19, PCDHB13, PCDHB7, PCDHB8, PCDHGA1, PCDHGA10, PCDHGA11, PCDHGA12, PCDHGA2, PCDHGA3, PCDHGA4, PCDHGA5, PCDHGA6, PCDHGA7, PCDHGA8, PCDHGA9, PCDHGB1, PCDHGB2, PCDHGB3, PCDHGB4, PCDHGB5, PCDHGB6, PCDHGB7, PCDHGC3, PCDHGC4, PCDHGC5, PCGF5, PCNX2, PCSK5, PCYT2, PDCD4, PDE2A, PDE3A, PDE4A, PDGFRL, PDHA2, PDZD11, PDZD9, PDZRN4, PES1, PFKFB2, PFKP, PFN2, PGGT1B, PGPEP1L, PHB2, PHF11, PHF3, PHKA1, PHLPP2, PHOSPHO2-KLHL23, PI3, PIBF1, PICALM, PIEZO1, PIGV, PIK3C2B, PIM1, PIP4P2, PITPNA, PITPNB, PIWIL2, PJA2, PKIB, PKNOX2, PLA2G4C, PLA2G7, PLAAT1, PLAAT3, PLAAT5, PLCB4, PLCD4, PLEK, PLEKHG3, PMP22, PMPCA, PNMA2, PNPLA7, PNPLA8, POC1B, POF1B, POLR2H, PON2, POP5, POU2F1, PPA2, PPARD, PPAT, PPFIBP2, PPP1R10, PPP1R12A, PPP1R18, PPP2CA, PPP2R2A, PPP6R3, PPT1, PRAMEF11, PRAMEF13, PRAMEF15, PRAMEF4, PRAMEF5, PRAMEF9, PRDM10, PRDM15, PRDM5, PRELID3B, PRG4, PRKAR2A, PRKCE, PRKCI, PRL, PRMT6, PROCA1, PRORP, PRP4K, PRPF3, PRPF31, PRPF39, PRR23E, PRSS58, PSAT1, PSMA1, PSMA8, PSMD12, PSME4, PSPH, PTCHD3, PTGDR, PTGES, PTGR3, PTGS1, PTGS2, PTP4A1, PTP4A2, PTPN4, PTPRCAP, PTPRO, PTPRS, PTPRU, PTRH2, PUS3, PVRIG, PWWP3B, PXMP4, R3HDM1, RAB12, RAB3B, RAB41, RAB5IF, RAB9B, RABGAP1, RABGAP1L, RABL6, RAD54L, RALA, RANBP10, RAP2C, RAPGEF5, RASAL1, RASGEF1B, RASGRF1, RASGRF2, RASIP1, RASSF8, RBM14, RBM15, RBM48, RBPMS, RCBTB2, REG3A, REM1, REM2, REPS1, RFC1, RFPL4B, RFTN2, RFWD3, RFX2, RFX7, RGPD8, RHBDL2, RHD, RHOT1, RIGI, RIOK1, RIPK3, RLBP1, RLIM, RNASE13, RNASET2, RNF144B, RNF152, RNF170, RNF32, RNPC3, ROCK1, ROCK2, RP2, RPA4, RPGR, RPL22, RPL22L1, RPL41, RPP25L, RPRD1A, RPS10-NUDT3, RREB1, RRM2, RRP1, RRP7A, RSAD2, RTL3, RUFY2, SAA2, SACK1C, SAMD4A, SAMD7, SAT1, SAXO6, SBK1, SCAF1, SCAND3, SCAPER, SCG5, SCGB2A2, SCLT1, SCML4, SCNN1B, SCYL1, SDAD1, SDHD, SEC13, SEC14L1, SEC24A, SEC24C, SEMA6D, SENP6, SERPINB11, SERPINE2, SERPINI1, SETBP1, SETD5, SETMAR, SF3B3, SFXN2, SFXN3, SGCG, SGF29, SGIP1, SGK3, SGTB, SH3D19, SHISA5, SHOC1, SHOX, SHPRH, SHROOM3, SIAE, SIK2, SIRT1, SKP2, SLAMF8, SLBP, SLC10A1, SLC15A2, SLC16A9, SLC17A3, SLC17A4, SLC1A2, SLC22A17, SLC25A16, SLC25A21, SLC25A29, SLC25A42, SLC25A6, SLC26A3, SLC2A9, SLC30A7, SLC33A1, SLC41A3, SLC5A5, SLC61A1, SLC7A3, SLC9A2, SLC9C2, SLFN13, SLITRK1, SLMAP, SMAD2, SMARCA5, SMC4, SMIM43, SMNDC1, SMOX, SNCAIP, SNED1, SNRPF, SNTB1, SNX14, SNX21, SNX29, SOD1, SOS2, SOST, SOX17, SP110, SP8, SPAG5, SPANXB1, SPATA13, SPATA21, SPATA25, SPICE1, SPIN1, SPOCK3, SPPL2A, SPRR3, SPTBN1, SPTBN2, SQOR, SRA1, SRP14, SRSF4, SSC4D, SSUH2, SSX4, ST18, ST7L, ST8SIA6, STAM, STAT5A, STAU1, STK11IP, STMN1, STON1, STX16, STXBP5L, SUCO, SUOX, SUPT20HL2, SUV39H1, SYNDIG1L, SYNE2, SYNJ2BP, SYNJ2BP-COX16, SYNPO2L, SYT14, SYT16, SYT5, TAC3, TACC1, TAF5L, TAOK1, TAP1, TARS3, TAX1BP1, TBC1D32, TBCB, TBCEL, TBX1, TCEANC, TCF4, TCTN3, TEDC2, TEK, TEKTIP1, TENT5A, TENT5C, TERB1, TERF2, TESPA1, TEX15, TFB1M, TFDP2, TFPI, TGDS, TGIF1, TGM1, THAP11, THBD, THRB, TIA1, TICRR, TIGD6, TIMM10, TIMMDC1, TIMP3, TINAG, TINF2, TLCD4, TMA16, TMBIM1, TMC5, TMCC3, TMCO1, TMCO5A, TMED10, TMED3, TMED5, TMEM106C, TMEM123, TMEM132D, TMEM184C, TMEM200A, TMEM200C, TMEM217, TMEM31, TMEM53, TMEM63B, TMEM69, TMF1, TMLHE, TMPO, TMPPE, TMPRSS11E, TMX1, TMX4, TNFAIP2, TNFRSF10D, TNFRSF11A, TNFRSF19, TNFSF10, TNKS, TNPO3, TNRC6B, TOLLIP, TOP2A, TOPORS, TOX, TP53BP2, TP63, TPD52, TPPP3, TRAK1, TRDN, TRERF1, TRIM14, TRIM23, TRIM24, TRIM31, TRIM34, TRIM37, TRIM55, TRIM6-TRIM34, TRIM7, TRIM71, TRIM9, TRMO, TRMT10C, TRMT9B, TRPC3, TRUB2, TSACC, TSC22D4, TSHB, TSLIG2, TSSK1B, TTBK2, TTC19, TTC3, TTC31, TXLNG, UBE2D3, UBE2E2, UBE2E3, UBE2F, UBE2NL, UBE2QL1, UBE2R2, UBE3A, UBR1, UBR3, UBXN10, UBXN2A, UFD1, UGT2A3, UHMK1, UNKL, USH2A, USP26, USP34, USP37, USP6NL, UST, UTF1, VCF1, VCL, VCPKMT, VEPH1, VMA22, VPS37A, VPS9D1, VRTN, VSTM4, VTI1B, WASHC3, WASHC4, WASL, WDR11, WDR31, WDR36, WDR47, WDR53, WLS, WNT2B, WTAP, XG, XIRP1, XIRP2, XKR9, XRCC3, YAF2, YBX3, YKT6, YRDC, ZBTB1, ZBTB38, ZBTB44, ZC3H11D, ZC3H4, ZCCHC14, ZCCHC9, ZDHHC11, ZEB1, ZFHX3, ZFP90, ZFX, ZFY, ZKSCAN2, ZKSCAN4, ZKSCAN7, ZMAT2, ZMPSTE24, ZMYND12, ZNF107, ZNF121, ZNF132, ZNF141, ZNF160, ZNF177, ZNF181, ZNF219, ZNF229, ZNF23, ZNF234, ZNF236, ZNF257, ZNF280A, ZNF280B, ZNF282, ZNF302, ZNF324B, ZNF326, ZNF331, ZNF343, ZNF354B, ZNF354C, ZNF382, ZNF383, ZNF430, ZNF433, ZNF439, ZNF45, ZNF480, ZNF484, ZNF511, ZNF518B, ZNF534, ZNF555, ZNF559-ZNF177, ZNF560, ZNF569, ZNF570, ZNF571, ZNF572, ZNF577, ZNF587B, ZNF605, ZNF606, ZNF616, ZNF630, ZNF658, ZNF677, ZNF684, ZNF705A, ZNF718, ZNF730, ZNF736, ZNF74, ZNF763, ZNF77, ZNF770, ZNF772, ZNF783, ZNF79, ZNF792, ZNF800, ZNF816, ZNF844, ZRANB2, ZSCAN26, ZSCAN29
Column: 204_2016_1668_MOESM3_ESM.xlsx-miR-139-3p-hsa-miR-139-3p
Caption: Supplementary material 3 (XLSX 401 kb)

Genes (43): AIG1, ANK2, AQP1, ASNS, ASPH, CCNB1IP1, CD36, CDCA5, CDCA7L, CENPE, CENPN, CHEK2, CKM, CORIN, CSPG5, DBF4, DMD, DOK6, DSN1, FGF12, KCNIP4, KIF18A, LDB3, LEFTY2, LSM3, MAD2L1, MB, MPHOSPH9, MSH2, MSS51, MYH7, NUF2, PIEZO1, PNMA2, PSAT1, RABGAP1L, RPL22L1, SCLT1, SEMA6D, SMC4, SPAG5, TOP2A, XIRP2
Column: 204_2016_1668_MOESM3_ESM.xlsx-miR-139-3p-Unnamed_1
Caption: Supplementary material 3 (XLSX 401 kb)

Genes (1483): ABCC11, ABCC6, ABCF1, ABCG5, ABHD10, ABHD17B, ABI3BP, ACAA2, ACAD11, ACBD3, ACCSL, ACER3, ACO1, ACOT12, ACOT13, ACOXL, ACVR1C, ACVR2A, ACYP2, ADAD1, ADAM32, ADAMTSL1, ADCY2, ADGRF1, ADGRG1, ADNP, ADRB2, AEBP2, AFAP1L2, AFG2B, AGBL3, AGO3, AGXT2, AIFM1, AK3, AKAP19, AKAP9, AKNA, AKTIP, ALDH6A1, ALG1, ALG6, ALKBH3, ALKBH8, ALOXE3, AMER1, AMER2, AMMECR1L, AMZ2, ANAPC15, ANGPT2, ANGPTL5, ANK3, ANKH, ANKRD1, ANKRD33, ANKRD33B, ANKRD36, ANKRD6, ANKRD61, ANKRD62, ANKRD65, AP2B1, AP3S1, AP4B1, APIP, APLF, APOBEC3A_B, APOBEC3B, APOBEC3D, ARAP1, ARFIP1, ARHGAP12, ARHGAP22, ARHGAP29, ARHGEF7, ARL15, ARL5A, ARL5B, ARMCX4, ARMH1, ARPC1B, ARSL, ARV1, ASAH2, ASAH2B, ASB16, ASCC1, ASCL4, ASPM, ASXL2, ASXL3, ATF2, ATF7IP, ATG13, ATG9A, ATP10D, ATP6V0A1, ATP6V1A, ATP7B, ATP8A1, ATP8A2, ATXN2, AUH, AURKA, AURKC, AVL9, AVPR2, B3GALT5, BABAM1, BBOF1, BBS9, BCAS4, BCCIP, BCL2L14, BEST2, BHLHE40, BICC1, BIRC3, BIRC6, BLTP3B, BMAL1, BMP5, BORA, BORCS8, BPIFA1, BPTF, BRIX1, BRPF1, BTBD9, BTG4, BTNL3, C16orf54, C16orf95, C1orf141, C1orf146, C1orf174, C1orf94, C20orf202, C21orf91, C3orf52, C3orf62, C3orf70, C4orf36, C5orf24, C6orf118, C9orf57, C9orf72, CA1, CAB39L, CACNB2, CALCR, CALD1, CAMK4, CAPN1, CAPZA1, CARHSP1, CASP2, CASP8, CBLB, CBR4, CBX1, CBX8, CCDC121, CCDC28B, CCDC43, CCK, CCNT2, CCNYL1, CCP110, CCR1, CCSER1, CCZ1, CD160, CD164, CD2, CD226, CD244, CD302, CD36, CD40LG, CD44, CD53, CD55, CD80, CDC42BPA, CDC42EP1, CDCA2, CDH18, CDH23, CDK15, CDK17, CDYL2, CEACAM16, CENPK, CENPQ, CEP104, CEP112, CEP162, CERK, CFAP251, CFAP299, CFAP47, CFAP68, CHAF1B, CHCHD1, CHD2, CHD7, CHD9, CHPT1, CHRNB3, CHRNB4, CHST5, CHURC1, CIMIP1, CLDND1, CLDND2, CLEC12A, CLEC14A, CLEC4C, CLEC5A, CLK1, CLN5, CMPK2, CMTM4, CMTM8, CNBP, CNN3, CNNM3, CNPY1, CNR1, CNTNAP5, CNTRL, COBLL1, COCH, COG5, COL6A5, COX11, CPEB2, CPS1, CPSF7, CR2, CRACD, CRACR2B, CREB3, CREBZF, CREG2, CRHBP, CRK, CROT, CRYL1, CRYM, CSGALNACT2, CSNK2A1, CSRP2, CST3, CSTPP1, CTAGE15, CTAGE4, CTAGE6, CTAGE8, CTAGE9, CTBP1, CTCFL, CTNNA1, CUTC, CXADR, CXCL11, CXCL8, CXCR5, CYB561A3, CYP1A1, CYP24A1, CYP2C8, CYP2C9, CYP39A1, CYP4F11, CYP4F3, CYRIB, CYTIP, DAZL, DCAF1, DCAF10, DCAF8L1, DCAF8L2, DCAKD, DCLRE1C, DCTD, DCTN6, DCUN1D4, DDI2, DDR2, DDRGK1, DDX17, DDX20, DDX3X, DDX4, DDX5, DECR1, DEFB114, DEMA1, DENND2B, DENND2C, DENND6A, DEPP1, DGKA, DGKB, DHX38, DHX9, DIP2A, DLG4, DMC1, DMD, DMRT1, DMRTB1, DNAAF10, DNAAF5, DNAAF9, DNAJB14, DNAJC1, DNAJC16, DNAJC21, DNAJC25, DNAJC4, DNHD1, DOCK10, DORIP1, DPF2, DPH3, DPP8, DPPA5, DTD2, DTNB, DTWD2, DUOX1, DUS1L, DUSP10, DUSP22, DYDC1, DYNLT2B, DYRK4, DZIP1L, E2F2, E2F5, EBAG9, ECT2, ECT2L, EDAR, EEF1AKMT1, EFCAB5, EFCAB6, EFHC1, EFNA1, EFR3A, EIF2AK2, EIF2S2, EIF3D, EIF3F, EIF4A1, EIF4E, EIF4E3, ELAC2, ELMO2, ELMOD1, ELOF1, ENG, ENPP3, ENPP5, EPB41, EPS15, EPS8, ERBIN, ERG28, ERLN, ESPL1, ESR2, ESRRB, ETAA1, EVI2A, EXOC6B, EXOSC10, EXOSC2, EYA3, F13A1, F2RL2, FAM111B, FAM114A1, FAM120B, FAM135B, FAM163A, FAM217A, FAM219B, FAM234A, FAM24B, FAM81B, FAM8A1, FAM90A1, FANCF, FARP1, FARS2, FASTKD2, FASTKD3, FBLN7, FBXO25, FBXO3, FBXO39, FBXW7, FCAR, FCHO2, FCMR, FCSK, FEM1B, FGD4, FGFR1OP2, FGFR2, FGGY, FGL1, FH, FHIP2A, FILIP1L, FKBP11, FKBP1A, FKRP, FMN2, FMO4, FN1, FNBP1L, FNDC3A, FNDC7, FOXJ2, FOXJ3, FOXP2, FREM1, FRMD3, FRMD7, FRRS1, FRZB, FSAF1, FTMT, FXYD1, FYB2, FZD3, FZD6, G2E3, GABARAP, GABRG2, GABRG3, GADD45A, GAGE12J, GAGE5, GAGE6, GALK2, GALNTL6, GARIN6, GASK1A, GBP1, GCKR, GCLC, GCNA, GDA, GDF10, GDF9, GDI1, GDPD4, GEMIN5, GEN1, GFPT2, GFRAL, GGNBP2, GGT1, GGT5, GGTLC1, GHITM, GIMAP1-GIMAP5, GINS1, GK, GLA, GLB1, GLCE, GLG1, GLRX, GLUL, GNA12, GNAO1, GNAS, GNRH1, GOLGA5, GOLPH3L, GORASP1, GP1BA, GPALPP1, GPATCH1, GPATCH11, GPATCH8, GPR137, GPR137C, GPR174, GPRASP3, GPRIN3, GRAMD1C, GRAMD2B, GRB2, GRHPR, GRK4, GRN, GRPR, GRXCR1, GSAP, GSPT1, GSPT2, GSTP1, GTF2H1, GTF2H2, GTF2H2C, GTF2H2C_2, GTPBP10, GUCY1A1, GUCY2F, GYG1, GYPA, H2AC6, H2BC5, H3C6, HACD1, HACD3, HADH, HAUS8, HBEGF, HEATR5B, HELLS, HESX1, HEY2, HHEX, HIBCH, HINFP, HINT3, HIP1R, HJV, HM13, HMBOX1, HMBS, HMG20A, HMGCR, HNF4A, HNMT, HNRNPA1, HOPX, HOXA13, HOXA2, HOXC6, HOXD8, HPRT1, HS3ST5, HSD17B4, HSD17B8, HSD3B1, HSD3B2, HSDL1, HSFY1, HSFY2, HSPA13, HSPA14, HSPB3, HTR2A, HYAL4, HYPK, IAPP, IARS1, ID3, IDI1, IDNK, IER5L, IFNAR1, IFNG, IFT25, IFT38, IGBP1, IGSF10, IL15, IL1A, IL21R, IL3RA, IL6R, IL6ST, IMMP1L, IMMP2L, ING5, INHBC, INPP4B, INSIG1, INSYN1, INTS10, INTS9, IP6K1, IPCEF1, IQCB1, IQCJ-SCHIP1, IQUB, IRAK1BP1, IREB2, IRF4, IRS1, ISG20, ITGA4, ITGB8, ITM2A, ITPR3, IZUMO1, JAM2, JAML, JMJD1C, KALRN, KANSL1, KASH5, KAT6A, KBTBD13, KCNC1, KCNE1, KCNE2, KCNMA1, KCNN3, KCNRG, KCNS3, KDM5D, KDM6A, KDSR, KHDC1, KIAA1586, KIAA2013, KIF11, KIF2A, KIF6, KIFAP3, KITLG, KLC1, KLF10, KLF7, KLF8, KLHDC10, KLHDC9, KLHL1, KLHL12, KLHL13, KLHL28, KLHL33, KLHL34, KLHL9, KLRC4-KLRK1, KLRF2, KLRK1, KPNA5, KRABD2, KRCC1, KRR1, KRT20, KRT37, KRTAP13-2, KRTAP2-3, KRTAP2-4, KRTAP21-3, KRTAP24-1, L1TD1, L3HYPDH, LAMP2, LAMP5, LARP1B, LATS1, LCOR, LCORL, LDHAL6A, LDHAL6B, LEMD3, LHX4, LILRA5, LIMS1, LIMS3, LIN28A, LIN7C, LINGO2, LIX1L, LMAN2, LMO3, LMO7, LOC391322, LPAR6, LPCAT3, LRP1B, LRP2BP, LRPPRC, LRRC31, LRRC32, LRRC57, LRRC69, LRRC8C, LRRK2, LRSAM1, LY6G5C, LY6K, LY75-CD302, LYPD5, LYPD6, LYPD6B, LYRM4, LYRM9, LYSMD2, LZTFL1, MAB21L1, MACROD2, MAGEB16, MAGED1, MAGI3, MAML2, MAP10, MAP1LC3C, MAP2K4, MAPK10, MAPK7, MAPK9, MARK1, MARK3, MASP2, MBL2, MBNL2, MBTPS1, MC4R, MCEE, MCF2, MCM9, MCPH1, MCRS1, MECP2, MED17, MED27, MEF2A, MEGF9, MELK, MELTF, MET, METTL25, METTL25B, METTL4, MFSD6, MGMT, MIA2, MIB1, MICU1, MICU2, MIER1, MIMS1, MIOS, MIS12, MIS18A, MKLN1, MLH1, MLH3, MLX, MMADHC, MMP12, MMP24, MMP8, MNDA, MOV10L1, MPPED2, MPZL3, MRAS, MRFAP1, MRPL13, MRPL53, MS4A12, MS4A2, MSI2, MSL1, MTAP, MTERF1, MTF2, MTHFD1L, MTHFD2, MTIF2, MTMR10, MTNR1B, MTREX, MTRF1, MTUS1, MUL1, MVB12B, MX2, MXD1, MYCT1, MYNN, MYO6, MYOM2, MYOZ2, MYT1L, MYZAP, N4BP2L1, NAALAD2, NAF1, NAIP, NAP1L3, NARS1, NAT2, NBEAL1, NCALD, NCAPG2, NCKAP1, NCOA3, NCOA4, NCR3, NDEL1, NDUFAB1, NDUFAF4, NDUFAF6, NDUFC1, NDUFV3, NECTIN3, NEK11, NETO1, NEURL1B, NIFK, NINJ2, NIPAL2, NKIRAS1, NLGN1, NLRP5, NME1, NME1-NME2, NME2, NME5, NMNAT3, NOP58, NOSIP, NOX4, NPAS3, NPC1, NPC2, NPFF, NPIPB15, NPVF, NRG1, NRSN2, NSD1, NSL1, NSUN3, NSUN6, NUFIP1, NUP133, NUP35, NUP42, NUP98, NXNL2, NYX, OAZ1, OMG, ONECUT1, ONECUT2, OPHN1, OR10AD1, OR10R2, OR13C3, OR13C4, OR14I1, OR2A12, OR2AP1, OR4F16, OR4F21, OR4F29, OR4F3, OR4K14, OR51A7, OR56A1, OR56B1, OR5AC2, OR5D14, OR6A2, OR6C3, OR6C6, OR6C74, OR6K6, OR6Q1, OR8B2, ORC6, OSTC, OSTN, OTUD3, PABIR2, PABPC5, PAIP2B, PAM16, PAQR3, PARD6G, PARP12, PARVA, PATL1, PAX6, PC, PCBP1, PCDH11X, PCDHA5, PCDHA6, PCDHA8, PCDHA9, PCDHB3, PCDHB4, PCMT1, PCNT, PCYOX1, PDC, PDCD5, PDE1A, PDE3A, PDE6H, PDHX, PDK1, PDK3, PDS5A, PDSS2, PEG3, PERP, PEX5L, PGAP1, PGAP4, PGGT1B, PGRMC1, PHB2, PHC3, PHEX, PHF12, PHF14, PHF20, PHKA2, PID1, PIGN, PIK3CA, PIK3IP1, PIP4K2B, PIP5K1A, PIP5K1B, PIRT, PITRM1, PKIA, PKN2, PLA2G12B, PLBD1, PLCB1, PLCL1, PLEK, PLEKHA1, PLK4, PLLP, PLP1, PLP2, PLPP3, PLPP4, PLRG1, PLS3, PLXNA4, PLXNB2, POGLUT1, POGZ, POLQ, POLR1D, POLR2C, POPDC3, POTEF, POU2AF3, POU2F3, POU5F1, PPA2, PPDPFL, PPIP5K2, PPM1N, PPP1CB, PPP1R1C, PPP2R2A, PPP2R2B, PPP6R3, PRB1, PRB2, PRB3, PRDX1, PRKACB, PRKAR2B, PRKD3, PRKN, PRR13, PRR14L, PRSS1, PRSS2, PRSS58, PRXL2C, PSD2, PSMA5, PSMB8, PSMC2, PSME4, PSPH, PTCHD3, PTPN14, PTPRD, PTPRE, PTPRF, PTPRJ, PTPRK, PUM3, PUS1, PUS7L, PWWP2A, PYCR2, R3HCC1L, RAB27B, RAB28, RAB2A, RAB40B, RAB5C, RAB6C, RAB7A, RACGAP1, RAD21, RAD51AP1, RAD54B, RAD54L, RAD54L2, RAI2, RAP1B, RASGRP2, RASL11A, RBM22, RBM23, RBM25, RBM26, RBM48, RBP7, RCAN1, RCAN2, RCCD1, RCOR3, RGN, RGS19, RGS21, RGS22, RGS4, RGS8, RHBDD3, RHEB, RIMS1, RIOX1, RLBP1, RNASE1, RNF111, RNF14, RNF144A, RNF146, RNF149, RNF180, RNF186, RNF217, RNF5, RPAP3, RPE, RPGR, RPH3AL, RPL7L1, RPRD1A, RPRD2, RPS20, RPS6KC1, RRAGB, RREB1, RRM1, RS1, RSPH10B, RSPH10B2, RSPH9, RSRC1, RTF1, RTF2, RTL8B, RTN2, RTN4IP1, RUFY3, RXFP1, RXFP2, SAA1, SAA2, SAG, SALL2, SAMD4A, SASH1, SAT1, SCAF8, SCARB1, SCG2, SCHIP1, SDE2, SDHAF2, SDSL, SEL1L3, SELENOS, SERPINA1, SERPINA4, SERPINA5, SERPINB6, SERPINF2, SETD2, SETD3, SETD4, SETD6, SETDB2, SEZ6L, SF1, SF3B1, SFPQ, SFXN1, SGCB, SGO1, SH3PXD2A, SH3RF1, SHBG, SHMT2, SI, SIM2, SIRAL1, SIRAL2, SKIC3, SLAMF1, SLC12A1, SLC12A8, SLC16A7, SLC17A4, SLC19A2, SLC1A6, SLC22A23, SLC25A21, SLC25A48, SLC26A2, SLC2A5, SLC35B3, SLC35D1, SLC35E2B, SLC35G3, SLC38A9, SLC39A6, SLC39A7, SLC39A9, SLC41A2, SLC41A3, SLC45A4, SLC6A12, SLC6A5, SLC7A13, SLC9A6, SLC9C2, SLF2, SLITRK3, SLX4IP, SMARCA1, SMIM15, SMIM7, SMS, SMTNL2, SNAI2, SNAP23, SNAP29, SNCA, SNRNP200, SNRNP48, SNRPD1, SNX14, SOAT1, SOD2, SOX12, SOX17, SOX5, SP140L, SPAG11A, SPAG11B, SPAG6, SPATA18, SPATA4, SPDL1, SPDYA, SPIC, SPIDR, SPINK14, SPMIP7, SPP1, SRBD1, SREK1, SRFBP1, SRP19, SRSF10, SRSF4, SRSF8, SSC4D, ST3GAL5, ST3GAL6, ST6GALNAC2, ST8SIA3, STAMBPL1, STAR, STEEP1, STMP1, STPG1, STRADB, STRBP, STX18, STX3, STXBP3, STXBP6, SUB1, SULT1B1, SUPT20HL2, SUPT7L, SVOPL, SYNCRIP, SYNJ2, SYNM, SYNPR, SYNRG, SYS1, SYT16, SYTL5, SYVN1, TAF1D, TAF5, TAFA1, TANK, TARS3, TAX1BP3, TBC1D13, TBC1D15, TBC1D22A, TBCD, TBL1Y, TBX4, TBXAS1, TCAIM, TCEAL2, TCP11L2, TCTN2, TDRD10, TDRD3, TDRD9, TDRKH, TEC, TEDC1, TENM1, TENT4B, TEPSIN, TESK2, TEX12, TFG, TFRC, TGIF1, TGS1, THAP10, THEMIS, THOC7, THRSP, THSD1, TIAM2, TIMM9, TINAG, TLCD4, TLCD4-RWDD3, TLE2, TLK2, TLNRD1, TM2D1, TM2D3, TMBIM4, TMC1, TMC7, TMCO4, TMED4, TMED8, TMEM106B, TMEM108, TMEM116, TMEM17, TMEM208, TMEM232, TMEM237, TMEM267, TMEM45A, TMEM51, TMEM8B, TMEM9B, TMOD1, TMPPE, TMX3, TNFRSF11B, TNFRSF14, TNFSF15, TNMD, TOB1, TOGARAM2, TOMM70, TOP6BL, TPCN2, TPRKB, TPTE, TRAF5, TRAF6, TRAK2, TRAM1L1, TRIB2, TRIM13, TRIM27, TRIM29, TRIM33, TRIM37, TRIM5, TRIM67, TRIT1, TRMT13, TRPM7, TSBP1, TSGA13, TSNAX, TSPAN1, TSPAN15, TSPY1, TTC14, TTC23, TTC5, TTLL7, TUBE1, TUBG2, TUFM, TWIST1, TYMS, TYROBP, UBE2B, UBE2D3, UBE2Q2, UBE2QL1, UBE2R2, UBE2U, UBR1, UBR2, UBR3, UBXN2B, UCHL5, UFL1, ULBP3, UNCX, UQCRHL, USP14, USP34, USP45, USP49, UTP6, VAMP2, VAMP4, VCPKMT, VEZF1, VEZT, VIRMA, VPS13A, VPS13C, VPS37B, VPS52, VPS53, VPS9D1, VSIG1, VWA8, VWC2L, WASF1, WASF2, WASHC3, WBP11, WBP2NL, WBP4, WDFY2, WDFY4, WDHD1, WDR11, WDR25, WFDC8, WRAP73, WWTR1, XG, XPO6, YARS1, YBX2, YKT6, YLPM1, YTHDC2, YWHAG, YWHAQ, ZBBX, ZBED6, ZBTB21, ZBTB22, ZBTB26, ZBTB37, ZBTB38, ZBTB46, ZBTB6, ZBTB7C, ZC2HC1C, ZC3H12D, ZC3H15, ZCCHC10, ZCCHC17, ZCCHC4, ZCCHC8, ZCRB1, ZCWPW2, ZDHHC24, ZDHHC3, ZFAND2B, ZFP62, ZFY, ZGPAT, ZHX1, ZKSCAN4, ZMAT3, ZMYM6, ZMYND19, ZNF148, ZNF175, ZNF181, ZNF215, ZNF235, ZNF257, ZNF264, ZNF268, ZNF284, ZNF3, ZNF334, ZNF33A, ZNF33B, ZNF354B, ZNF362, ZNF396, ZNF397, ZNF407, ZNF415, ZNF419, ZNF423, ZNF431, ZNF44, ZNF441, ZNF443, ZNF445, ZNF449, ZNF45, ZNF470, ZNF512, ZNF513, ZNF521, ZNF532, ZNF577, ZNF597, ZNF608, ZNF615, ZNF628, ZNF644, ZNF652, ZNF664, ZNF691, ZNF697, ZNF71, ZNF714, ZNF761, ZNF77, ZNF785, ZNF800, ZNF879, ZNF91, ZNF98, ZNG1A, ZNG1B, ZNG1E, ZNG1F, ZSCAN2, ZSCAN25, ZSCAN5A, ZSCAN5B, ZSWIM8, ZUP1
Column: 204_2016_1668_MOESM3_ESM.xlsx-miR-34c-3p-hsa-miR-34c-3p
Caption: Supplementary material 3 (XLSX 401 kb)

Genes (41): ABCC6, APOBEC3B, ASPM, AURKA, BORA, CCDC28B, CD36, CDCA2, CENPK, DDR2, DMD, ECT2, FAM111B, FAM114A1, G2E3, GINS1, HELLS, HEY2, HOPX, HOXC6, KIF11, KLHL9, MACROD2, MELK, MYOM2, NCAPG2, NME1-NME2, NME2, ORC6, PLK4, PLP2, PLXNA4, POPDC3, RACGAP1, RAD51AP1, RAD54B, RASGRP2, RCAN2, SHMT2, TMEM45A, TUBE1
Column: 204_2016_1668_MOESM3_ESM.xlsx-miR-34c-3p-Unnamed_1
Caption: Supplementary material 3 (XLSX 401 kb)

Genes (58): AIG1, ANK2, APOL2, ARG2, CACNA2D2, CCNB1IP1, CDCA5, CENPN, CENPW, CIP2A, COL11A2, CRIP2, DOK7, DSCC1, ERC2, FANCD2, FBXL22, FGF12, FHL2, FITM1, FSBP, GINS1, IL1R1, KCNK3, KCNN2, KLF9, KLHL9, MMP23B, MSS51, MYC, MYCN, MYH6, MYOM2, NFIC, NOL3, P2RY14, PER3, PIMREG, PLCE1, PLCXD3, PRC1, QDPR, RAD54B, RASGRP2, RCAN2, RIMKLA, RNF6, RPL22L1, SCN5A, SELENOM, SLC1A1, SLC27A6, SPEG, SUCNR1, SULF1, TRIB3, TUBA1B, ULK4
Column: 204_2016_1668_MOESM3_ESM.xlsx-miR-34c-5p-Unnamed_1
Caption: Supplementary material 3 (XLSX 401 kb)

Paper: PMC5104806 (part 5 of 7)
